Paper: PMC10288141
Gene lists read by software from the paper's tables and supplementary files (Rummagene). Names were converted to human gene symbols, whatever the organism studied; row order is not kept.

Column: fpls-14-1152036.pdf-10-Unnamed_4
Genes (5): CD80, F2, GPANK1, MAB21L3, PLEKHM1

Column: fpls-14-1152036.pdf-11-Unnamed_2
Genes (5): C3, C6orf47, CD80, DIO3, F2
